Gene lists read by software from the paper's tables and supplementary files (Rummagene). Names were converted to human gene symbols, whatever the organism studied; row order is not kept.

Genes (8): C6, C5, C9, C3, C4A, C7, C2, C12orf57
Column: 41467_2022_35374_MOESM10_ESM.xlsx-Fig_2b-prep_cluster

Genes (7): C4A, C5, C2, C6, C9, C7, C3
Column: 41467_2022_35374_MOESM10_ESM.xlsx-Fig_2d-prep_cluster; 41467_2022_35374_MOESM10_ESM.xlsx-Fig_3b-prep_cluster

Genes (9): C9, C5, C2, C12orf57, C6, C3, C4A, SUPT20H, C7
Column: 41467_2022_35374_MOESM10_ESM.xlsx-Fig_4a-merged_cluster; 41467_2022_35374_MOESM10_ESM.xlsx-Fig_4b-merged_cluster; 41467_2022_35374_MOESM10_ESM.xlsx-Fig_4c-Cluster_ID; 41467_2022_35374_MOESM10_ESM.xlsx-Fig_5a-Cluster_of_Cell_Pair; 41467_2022_35374_MOESM10_ESM.xlsx-Fig_5a-Mean_Cross-cluster_Promoter_CG_Similarity; and 1 more

Genes (30): SLC17A7, FOXP2, ARPP21, CAMK2A, SOX6, CUX1, GAD1, GRIK3, ERBB4, ADARB2, BCL6, MOBP, TYRO3, C1QA, TBR1, GFAP, SV2C, SULF1, GRIA1, SATB2, CUX2, PROX1, LHX6, RORB, SLC6A1, DEPTOR, TLE4, ITPKA, RELN, VAT1L
Column: 41467_2022_35374_MOESM10_ESM.xlsx-Fig_4c-Gene

Genes (10): C9, C6, C3, C7, C2, C5, C4A, SUPT20H, C12orf57, BCR
Column: 41467_2022_35374_MOESM10_ESM.xlsx-Fig_5b-Cluster_ID

Paper: PMC9734657
